Source: Rummagene, which extracts columns of genes from supplementary tables. Genes are given as human symbols even where the study used another organism, and not in the table's order.

Genes (9): AQP1, AQP2, CXCR4, GAPDH, HMBS, PAX6, POU5F1, SOX17, WT1
Column: pone.0252156.s008.docx-1-GENE
Caption: used to identify differentiation into ectoderm (S6 Fig). All primer sequences are specified in **S1 Table**  PCR primers sequence.(DOCX)  Click here for additional data file

Paper: PMC8328284
